Paper: PMC12764466
Source: Rummagene, which extracts columns of genes from supplementary tables. Genes are given as human symbols even where the study used another organism, and not in the table's order.

Column: 41598_2025_Article_29107.nxml-Table_2-Gene
Genes (13): MT-ATP6, MT-ATP8, MT-CO1, MT-CO2, MT-CO3, MT-CYB, MT-ND1, MT-ND2, MT-ND3, MT-ND4, MT-ND4L, MT-ND5, MT-ND6
